Source: Rummagene, which extracts columns of genes from supplementary tables. Genes are given as human symbols even where the study used another organism, and not in the table's order.

Genes (30): AKR1C1, GCLM, GSR, AKR1C3, PRDX2, GSTM2, GSTA2, NQO1, ME1, PRDX4, ALDH1A1, GCLC, ABCC3, IDH1, SRXN1, AKR1B10, CAT, ABCC5, AKR1B1, ALDH3A1, GAPDH, ABCC2, PRDX1, PRDX3, PGD, GSTA4, GSTM3, HMOX1, ABCC1, SOD2
Column: mmc1.doc-0-Gene
Caption: Multimedia component 1

Paper: PMC6888747
